Paper: PMC4636417
Source: Rummagene, which extracts columns of genes from supplementary tables. Genes are given as human symbols even where the study used another organism, and not in the table's order.

Column: peerj-03-1362-s002.xlsx-Sheet1-Unnamed_1
Caption: the 504 genes, the expressions of 331 genes were up-regulated and 173 were down-regulated (**Table S2**)  Differentially expressed genes in SAHA treated LX2 cells  Click here for additional data file
Genes (425): CNRIP1, SMIM14, C8orf48, ABCG2, DNER, CXCL12, SLC46A3, NPEPL1, VPS35L, ULK2, PDCD1LG2, GSTA4, ARL4C, PPP1R3C, SPHK1, MTUS1, FAM227B, LRRC41, PCDH10, MEPCE, SORBS1, TAGLN, CLCF1, TPMT, PDE2A, GJA1, TNFSF4, VEPH1, LRRK1, PPARGC1A, TFB1M, PCBD1, ANOS1, STK39, CAVIN3, ADGRL1, HACD1, TLCD4, RHOJ, CLIP1, SYDE1, SFMBT1, NSUN4, AS3MT, NCSTN, SCARA3, GUCY1B1, PTGER2, CFB, NDRG1, TEN1, ETV1, ACTBL2, SERPINB1, KCNS3, NIPSNAP3A, TMEM47, FKBP7, TAX1BP3, SAT1, MCTP1, ARL14, FRZB, ZNF217, RAB8B, CHCHD7, CYP24A1, POGLUT3, SERPINH1, MLF1, PAQR5, MAPRE3, PPP4R4, SUMO1, TAF9B, MANEAL, SHC4, TBC1D8, PXDC1, DPP4, B3GNT9, ST6GALNAC3, GALC, HILPDA, BCHE, PHF2, KAT6B, EMP3, SKAP2, NCAM2, CA12, RPS6KA5, ATP1B2, CRACR2A, NSD1, MSX2, IL31RA, KCNH5, SH2D1B, GPR39, PIK3R3, FLII, COMMD7, TCP11L2, NME7, FHIP1A, EOGT, IL33R, TMEM268, GPX8, ARHGAP26, JADE2, LIPA, BBS9, OTULINL, SMAD9, VPS36, H4C14, GPR155, RIC1, MANSC1, IQUB, SSBP2, SLC17A7, MYO19, LAMP5, PHF19, CRTC3, GMPR, KBTBD3, VAT1L, PRDM1, TMEM45A, GTF2IRD2B, F2RL2, DUSP6, FADS2, AK5, ZC3HAV1L, RBMS3, SH3PXD2B, AVEN, NCOA2, MAP3K6, SLITRK6, MAL2, BCL2L11, AKR1C3, UTP20, ELMOD1, FRAS1, EFHC1, FAR2, SMARCB1, CAP2, TES, EDEM2, NTM, NUPR1, SMPDL3A, STC1, CREBBP, NAV3, AHR, TM2D2, PARP3, FKBP14, TUBB2B, PELO, CACNG7, ADARB1, PLAT, ANGPTL4, AK9, RCBTB2, SLCO1B3, CXADR, SINHCAF, ID3, DUS3L, PARVA, GSDMB, PEG10, JUP, MYL1, SPP1, SYT1, P4HA1, PIEZO1, MTCL3, MAMDC2, CDS1, ZNF532, CD24, TEX15, NUP188, VPS52, SSTR1, RGS2, LRRC49, SLC41A2, MCOLN3, SLITRK3, CCL20, ZC3H7B, TRIB2, CYP2S1, H2BC5, ATP7A, TP53, TNFRSF11B, FLI1, PLA2G4A, FZD3, TXNDC16, CEP126, ARL15, NSMAF, STMN2, PAPPA, PTPN9, SAMD9, LMCD1, MMP16, SLC24A3, PBDC1, TGM2, AVPI1, GABRQ, ECPAS, ABAT, TIMCC, IFI30, CAPS2, GTF2IRD2, LIFR, PDE4DIP, EBF2, MED24, MYOF, ABCD2, OR4F15, MPDU1, PLCXD2, RAVER2, SLC44A3, PRKCH, FLRT3, TMEM156, CYP20A1, FAM171B, FAM229B, CDC42EP1, FRRS1, NGFR, PSD3, HGSNAT, TMEM62, MLLT3, FGD6, ATF5, NFIL3, PAIP2B, TLCD3A, DCT, PLPPR4, HAS2, TNFRSF21, DENND2C, ADI1, REPS2, SMAGP, BTBD6, MAN1A1, SLC4A5, USP53, CKB, SERPINI1, ZMYND11, GSN, GTF2I, SLC40A1, WSB2, SERPINB8, NID2, KDM1B, ATP1A3, IL17RD, SPTLC3, SGTB, TEX9, NFKB1, SYTL2, LYPLAL1, TMEFF2, IFIT1, TGFB1I1, TNFRSF12A, ERBB4, PARM1, DUSP4, CCDC110, ANKEF1, RFPL4A, NDNF, PMEL, EAF2, TTC27, SLC16A14, SLC8B1, ENG, HMGN2, ENPP2, PTGS1, PDGFD, GTF3C6, PYGO1, RHOD, SLC35D1, DIS3L, HOXA1, ACBD7, CALCOCO1, CUL1, BCORL1, TNFRSF10D, BRPF3, NQO2, ENPP1, UHRF1, TINAGL1, CASD1, ANP32B, DRC8, SLC25A27, TNFRSF9, USP2, SLC2A12, IBSP, SGF29, MID1, SLC9B2, FAM107B, SLC12A8, REEP6, ARSB, LANCL2, DNM3, WDR17, VGLL2, NLGN1, TUBA4A, EPAS1, AAMDC, TCN1, HLA-F, CADM4, TENM1, TPD52L1, NRIP3, NIPAL2, UFC1, PATZ1, PLS1, PBX1, INTS14, TYMS, PDCL3, SPOCD1, PIK3CG, DOCK4, HLA-DMB, PHOSPHO1, TOR1A, RAB15, HOXA2, PLD1, GRK5, ARHGAP31, MVB12B, MYLIP, DOCK10, GXYLT2, ERRFI1, UGT3A2, GM2A, NUP62CL, OXCT1, MAML3, DHRS2, ABTB3, ROPN1L, LUM, PHF11, MLST8, H1-0, ZFX, VSNL1, ATG4A, UNG, PPM1J, H2AC25, USP13, MARVELD1, NNT, EXTL2, SLC17A5, TMEM117, RBPMS, PMF1, MAP2, MYEOV, CGA, MAPRE2, GCA, RELN, ITPR1, HMCN1, SLC5A6, LRRN3, GABARAPL1, CCDC68, NFE2L3, VEGFC, AREG
